Paper: PMC12094509
Source: Rummagene, which extracts columns of genes from supplementary tables. Genes are given as human symbols even where the study used another organism, and not in the table's order.

Column: GHFBB-17-422.nxml-Table_1-Gege; GHFBB-17-422.nxml-Table_2-Gege
Genes (14): CEBPB, CTSB, TFRC, PDGFRB, LOX, AR, COL1A1, BRCA1, TOP2A, LGALS3, AURKA, TGFBI, SERPINE1, SERPINH1
